Paper: PMC2972657
Gene lists read by software from the paper's tables and supplementary files (Rummagene). Names were converted to human gene symbols, whatever the organism studied; row order is not kept.

Column: v1.xml-Table_2-Gene
Genes (8): SYK MMP9 TERT KLF9 AKT1 TGFB1 SLPI MYC
